Paper: PMC6990879
Gene lists read by software from the paper's tables and supplementary files (Rummagene). Names were converted to human gene symbols, whatever the organism studied; row order is not kept.

Column: ijmsv17p0263.nxml--Abbreviation
Caption: [ALB, α-fetoprotein (AFP), tryptophan 2,3-dioxygenase (TDO2) and tyrosine aminotransferase (TAT)] on days 0 (D0), **1**  Primers used in this studyALBAFPc-KitTATTDO2GAPDHSAA2SAA1MT1GHPMT1JPLBPCACNB2SERPINA3KRT81GREM1KRTAP1-5AMIGO2ACANMYH11ITGA8NGFSCUBE3
Genes (21): TDO2, AFP, KRT81, HP, SERPINA3, MYH11, LBP, ALB, CACNB2, TAT, NGF, MT1G, GAPDH, AMIGO2, SCUBE3, KRTAP1-5, GREM1, ITGA8, ACAN, SAA2, SAA1
